Paper: PMC5096035
Gene lists read by software from the paper's tables and supplementary files (Rummagene). Names were converted to human gene symbols, whatever the organism studied; row order is not kept.

Column: AJMG-170-2788.nxml--Gene_Symbol
Caption: reconstruction of the SNPs did not show evidence of nonrandom association with gastroschisis (Table **IV**)  Haplotype Associations With Risk of Gastroschisis in Cases and Non‐Malformed Controls, California 1997–2001All race/ethnicitiesADD1ICAM1TNFNOS3WhiteNPPANative‐born HispanicICAM5Foreign‐born Hispanic
Genes (13): ADD1, ADRB2, AGT, GNB3, ICAM1, ICAM4, ICAM5, MTHFR, NOS3, NPPA, SCNN1A, SELE, SERPINE1

Column: AJMG-170-2788.nxml--Gene_symbol
Genes (6): ADD1, ICAM1, ICAM5, NOS3, NPPA, TNF
